Paper: PMC6393548
Gene lists read by software from the paper's tables and supplementary files (Rummagene). Names were converted to human gene symbols, whatever the organism studied; row order is not kept.

Column: 41598_2019_Article_39182.nxml--Protein_Symbol
Caption: 14 upregulated and 22 downregulated proteins in all 4 pairs of KC pairs (Table **3**)  Differentially expressed KC stromal protein from pairwise cone versus non-cone comparisonSYTCRUVBL2HNRPFRCN1AK1C1LTOR5PON1IGLV3-19TXNL1HN1IGKV1-5LAC3USO1MMP9TACSTD2SHMT1OLA1C11orf54VITSLC2A1ABCB11SAR1ANQO1H2AJSTEAP4MIFSF3B3IL1RNSMD3PHGDHBZW1TMM43NH2L1ADH7LOXVDAC1
Genes (28): SLC2A1, SNRPD3, PHGDH, H2AJ, MMP9, BKGD, TACSTD2, HNRNPF, SHMT1, OLA1, SF3B3, ADH7, ABCB11, NQO1, VDAC1, BZW1, JPT1, RCN1, RUVBL2, MIF, LOX, STEAP4, PON1, SAR1A, VIT, USO1, IL1RN, TXNL1

Column: 41598_2019_39182_MOESM2_ESM.xlsx-Epithelial_proteins-Unnamed_2
Caption: <1%. Among them, 1626 epithelial and 799 stromal proteins were quantifiable (Supplemental Data File **S1**)  Supplemental data file S1
Genes (1586): SNRPD3, ALDH1A1, ALDH16A1, EIF2S2, GNL1, PRPF19, STXBP2, DDX5, CALML3, LRRC47, CKAP4, AP2A2, GAPDH, THBS1, GLRX, SEC31A, PSMC2, NMT1, PTER, SRSF3, RPS8, ARCN1, CDC42BPB, PPP2R1A, CAPG, SEC61A1, COPA, CIB1, HK1, SRPRA, EEF1G, THRAP3, NDUFA8, IDH3A, HNRNPC, HTATSF1, PAFAH1B1, PSMC5, HNRNPAB, RPL7, TNPO1, SEL1L, EEF2, HEBP1, MCTS1, CSNK2A1, LOX, USP9X, RTRAF, NDUFA13, LIN7C, LGALS7B, XRCC5, H1-10, AK1, PSPC1, PHGDH, HGS, TTLL12, RAB12, SNRPG, FABP5, LYPD3, EIF3M, PTGDS, NAGK, SF3A3, SNX1, DDAH2, UBQLN2, SCFD1, HYOU1, MACF1, PALS1, PAK2, KRT2, AP1B1, CASP7, NDUFS3, SERPINH1, EEF1A1, PAFAH1B3, ANP32A, PDAP1, ALDH3A2, PRPS2, NCSTN, GPS1, SDC1, SNX12, EIF5, EIF5B, MTX2, STK26, VPS37C, ARHGEF7, MDH1, SGTA, DNM2, SHPK, APEX1, PREP, RPS14, PEPD, ALDOC, PSMD1, HSD17B4, VPS29, COPS8, GPD2, QDPR, EFHD2, DERA, TJP2, ENY2, RDH11, PSMD11, UBA2, GYG1, PTBP1, RPL4, PRAF2, GFUS, ALB, TXNDC5, ALYREF, EEF1B2, SURF4, CISD1, MAPK3, PABPC1, UQCRC2, NDUFA9, RPL24, RPL14, ESRP1, PACSIN3, SLC3A2, SLC25A12, COPS2, COX6C, TRIP10, TLN1, ECM1, DLG1, FAU, SRPRB, RBM39, MT-CO2, RPS21, ASPH, CLCA4, USP10, ANXA11, H2AJ, VPS28, PABPN1, TMEM179B, TUBB2A, HNRNPA2B1, TUBA4A, RAB11B, TMPO, SERPINB1, CUL4B, RPS13, SNRPD1, ARHGAP1, PSMA3, PFDN1, SNU13, MYOF, LSM2, POR, PAFAH1B2, CTSD, HADH, AP1M2, EIF3K, SNTB2, NUDT21, SUN2, NAPRT, TSNAX, SPTBN1, GLA, HSP90B1, DHX15, PSMC3, WASF2, TSPAN14, NDUFA2, RPL13, AP1G1, CDH13, IK, NOMO1, LSM3, RAB14, FKBP8, SET, NSUN2, HSPA2, G3BP1, H3C12, RPLP1, RPS5, EML4, GNB2, FH, KRT3, CYB5R1, SMC1A, GTF2I, NUP205, HIBADH, CLTA, SND1, GPC1, PFDN2, SH3BGRL3, ITGB4, COPS3, PSMD2, H2BC3, GIPC1, SUB1, NDUFA7, FLNB, MESD, DHX9, UPK3BL1, RBMX, ERLIN2, KHDRBS1, LMNB2, NPTN, IL1RN, EXOC7, SYNJ2BP, SNX6, NUCB1, LAMTOR3, NDUFS5, KRT5, NAP1L1, CHP1, RTN4, PFDN5, SYTL1, DBNL, GSR, FLOT2, APMAP, CD59, TRIM25, LDHB, IMPA1, RPSA, USO1, METAP1, COPG1, ATP6V1C1, RANBP1, FUBP1, RPL18, SCP2, SRRM2, USP5, HNRNPF, SNRPE, EMC2, LGALS3BP, ATP6V1A, NIBAN2, FMR1, NUCKS1, DYNC1LI2, TAB1, FAM120A, KIF13A, SLC25A3, GLOD4, TPD52L2, ETHE1, CNOT12, GPI, NIPSNAP1, SH3BGRL, GALNT3, HNRNPK, PSMD7, DDX23, TOR1AIP1, CYFIP1, NPEPL1, TMEM205, GLG1, ATP5PD, PNP, PMVK, SUMO4, SPCS2, TFRC, RPL22, NCEH1, HSP90AB1, RPS12, CAPZB, TOM1, KYAT3, AKR7A2, TMED10, STOML2, MDH2, DEFA3, NUP93, ARPC3, HARS1, NDUFA10, CORO1C, TPM3, SMAD2, GLUL, LAMA3, WDR1, SLC7A8, TCP1, TRIM29, RALA, ERMP1, THEM6, DDI2, MBLAC2, ETFDH, SCEL, EIF2S1, CBX5, PSME2, EIF3I, ARMC10, ARPC4, STX4, HACL2, RRAS2, RPL11, HDLBP, USP14, PRKAR2A, DIAPH1, GAA, CTSB, VPS4A, TMEM109, EIF4A1, TAOK1, LUM, RAC1, DNAJB11, P4HB, ANP32B, VARS1, PAICS, PURB, PPP1R21, DBI, NADSYN1, RPL30, DUSP3, APPL2, DHRS3, GMDS, SRSF2, RHOA, CORO1B, DLD, HNRNPL, DDT, CLU, RAB6B, VAPB, RPS11, HSPA4L, SAR1A, NUCLEOLIN, NAMPT, DGKA, IQGAP1, NT5C, MACROH2A2, PPA1, PKP1, RTCB, CMAS, RPS6KA3, PLGRKT, TGFBI, CRYL1, PACSIN2, CETN2, SDHA, GNAQ, SRSF7, PSMA4, GOLT1B, YWHAG, OSTF1, TRIM56, FARSA, SRSF9, ZC3HAV1, SERPINF1, SPTBN2, RAB7A, GCSH, EIF4B, PARK7, PYGB, ESYT1, SACK1H, TSG101, PHB1, NDUFB4, PSMA6, COPZ1, CDV3, MBD2, NONO, TSN, RECQL, HDGFL3, CRYBG1, SEC22B, UBTF, CD82, VIM, RAB3D, SYNE2, TMPRSS11D, PDCD6, KTN1, COL6A1, GSTP1, GSTK1, PSMA5, DPP3, ITGAV, LYPLA2, ILF2, BDH2, HNRNPUL2, PSMD13, PGLS, TRAPPC3, GANAB, PYCARD, GET3, LYPLAL1, GOT1, SRSF6, UQCRQ, LAD1, LAMP1, EGFR, BKGD, PSME3, SRRT, GNB1, PGM1, SH3BP1, RABEP2, STXBP3, H3-3A, SF3A1, TXN, ATP5PF, FLII, TGM2, SEPTIN7, ARL6IP5, NHP2, RPL3, CASP3, BICD2, YWHAE, LAMB1, CNBP, ATP2B1, CCT4, HNRNPH1, UQCRH, PYM1, CCAR2, RO60, SLK, EIF3L, PFN1, SF3B2, ARL6IP1, LGALS1, RPS28, UNC45A, PDLIM5, NSFL1C, MYCBP, CHID1, H1-5, EIF3J, GSN, HSD17B10, MYL6, RIDA, ACTN4, TMBIM1, MRPL1, BCL2L13, DNAJB1, CRTAC1, PLA2G4A, VAPA, ABCB11, RAN, ITGA3, RAB1B, CCDC6, EWSR1, PURA, BTF3L4, HSPA4, GPD1L, EPHX1, CHCHD3, SPINT1, PPP5C, NDUFB1, GDI2, PPP2R2A, CYRIB, ERLIN1, CNN2, PKP3, APEH, SOD1, S100A6, NARS1, MYH9, CBX3, HNRNPA0, ECH1, FKBP1A, TWF1, UPF1, SFXN1, LACRT, CTPS1, HDAC1, HSPE1, TOM1L2, GART, KRT9, NEDD8, TMPRSS4, SHTN1, SYPL1, CSE1L, IARS1, WIPF2, RAB25, NDEL1, RYR3, AHNAK2, PDIA6, ATP1B1, HSPA8, SRI, SERPINB5, EIF3E, PIR, MSI2, GALE, SPR, HADHA, PARP1, PSMB6, YWHAB, PIN1, MPST, GDA, TM9SF2, HPX, PRSS8, SEC24C, ATP6V0D1, RETREG3, PDIA4, VCP, IGF2R, PSMB4, CRYAB, CMPK1, PSMD14, RAB5C, PTGR1, RAP2B, SELENBP1, PFN2, SH3GLB1, RNH1, RBM25, PGRMC1, RPL38, ITGA6, FBP2, GNAS, PPA2, PEBP1, FASN, NOP58, NDUFV1, PLS3, HMGN4, ELOVL1, AP3D1, PPP4C, EIF3C, GRIPAP1, RBBP9, KRT78, LMAN1, RPL27A, ST13, RAB21, PRDX1, TKT, RPL15, ABI1, RPL35, TPM4, MSLN, ERO1A, ERP29, PSME1, PCBP2, TAF15, SDC4, MOB1A, PRKRA, NDUFS2, CUTA, FARSB, FAM114A1, CNDP2, SUCLG2, SERPINA3, RPL10A, API5, ADAM10, TMED9, PPP1R13L, SSBP1, RPL19, RALB, CIAO2B, AFG3L2, NDUFS7, H2BC15, RPS25, TJP1, ATP5F1D, PEA15, RAB1A, SCAMP3, HNRNPD, CCT8, PPP2R5D, C6orf132, RET, NDUFS8, UACA, DCXR, AHCYL1, VPS26B, NAPG, PTGFRN, SEC11A, RPS15A, COPE, ATP6V1F, RPL6, BASP1, SQOR, TES, CPPED1, ACAT2, GPHN, FIP1L1, REEP5, RPL17, NUCB2, NNT, PA2G4, TECR, FXR1, EIF4A3, DUSP23, NDUFAB1, AHCY, COPS6, S100A4, SUPT5H, NDUFS1, SMARCE1, BCAS2, APP, TPD52, TOLLIP, NPM1, WASHC3, ZC3H15, PSMB5, NDUFB11, PLXDC2, UBE2L3, RAB10, HNRNPH3, FTL, ESD, COL17A1, HNRNPM, RAB18, MAT2B, PRDX4, DSTN, C1QBP, DAPL1, PSMB2, TMX3, GLB1, ATP6V1D, HP1BP3, CAVIN1, MAPRE1, ATP5MK, LYPD2, HNRNPH2, BCAP31, SEC61B, LYZ, NOLC1, PRMT1, SCARB2, NDUFA6, ERAP1, CLTC, OPA1, ENSA, EIF4E, HSPH1, HNRNPA3, DECR1, PRDX2, GCN1, SLC25A1, CD2AP, NAXD, UGGT1, HEBP2, RPN1, SNX2, RAP1B, EPB41L1, PFKM, TIMM13, ACO1, RPL36AL, ATP6V0A1, DYNC1I2, DNAJB6, KRT12, SRSF5, JPT2, YARS1, TRIM36, ARPC5, PKM, SNRNP200, SRSF1, MAPK1, GOLGA2, BTF3, YAP1, MYO18A, YWHAH, DDX19B, S100A14, OTUB1, CFL1, UBXN1, DDX46, CD9, PPP1CA, FA2H, LDHA, NUP155, DARS1, ACIN1, NHERF1, CAPS, PYGL, ACTL6A, LSM4, GPX1, RNPS1, DPY30, CSTF3, SEPTIN9, SNRNP70, DNAJA2, ANXA4, KHSRP, SCRIB, AP2A1, MFAP1, SNRPD2, CCT3, LMNB1, MTHFD1, REEP6, DHX30, DYNLT1, PGD, IGFBP6, LETM1, EFTUD2, PSMA7, RAB8B, TICAM2, AMPD3, RPL7A, AHNAK, EIF3A, H2AC21, PFDN6, ARPC1A, ARL3, CSDE1, SYNCRIP, CPNE1, PPIL3, SEC13, FAM3C, NDUFS6, TRIM28, GSPT1, MRC2, SELENOS, ELAVL1, EPPK1, ATP5ME, NDUFB10, VWA5A, CCT2, RPS26, CTNNB1, RPS3A, LTA4H, ARL6IP6, CAPNS1, NUBP2, CYC1, EPHX2, LAMP2, COL6A2, EPS8L2, ALDH3A1, CRYZ, U2AF2, SYNGR2, RPS7, PSMD10, C1orf116, AFDN, DDX3X, GNG12, SNRPN, FBL, LGALS3, RPL18A, SELENOF, FUCA1, RAD23B, LRBA, CLTB, XRCC6, PON2, GLS, ANXA7, CCAR1, ADH7, PPP2CA, RPS17, PTGES3, FUS, SUCLG1, LAP3, LRRC1, EIF3F, CTNNA1, EMD, HNRNPU, CAPZA1, DPYSL2, SH3GLB2, ATIC, COX4I1, COX5A, SARNP, CHMP4B, PGRMC2, SAMM50, TMEM43, TMT1A, SNX3, CTSC, C3, ALDOA, RPS2, AIMP1, DST, LSM6, MTPN, GTF2A1, ARF3, ARFIP1, RAP1A, RPL23A, VDAC1, GRHPR, ERP44, VTI1B, ARHGDIB, CAPN1, PDHA1, PSMD4, RPS29, TFG, CDH1, DYNLL2, EIF4A2, AP2M1, UBR4, GOT2, PDCD6IP, RAD50, SACK1B, LTF, TALDO1, RANBP2, CBR1, YBX1, ACADVL, PMM2, CDK5RAP3, AIFM1, SEC63, NPC1, ADH5, ERICH5, FABP4, IST1, SCAMP2, PI4K2A, DSC3, CAP1, PPP1CB, PRSS1, APOD, TRIP6, ITPR3, F11R, STX3, TK2, RAB27B, COPS4, TPR, ALDH7A1, RPS23, BAG3, VPS35, COX5B, TPT1, STIP1, NDUFB5, CCT6A, EZR, JUP, DBT, METAP2, HOMER3, DNAJA1, ACTR2, PRKDC, PCBP1, CTTN, THBD, KPNB1, H2AC6, PSAT1, FKBP4, RETSAT, PSMB1, KRT24, CRADD, BUB3, ATP5F1B, DDRGK1, PSMA1, PSMD12, CCT5, CHMP5, HMGA1, PCYOX1, DNAJC7, PSMD3, VPS4B, NHLRC2, KRT8, NUMA1, SLC25A6, PDCD4, MMS19, FKBP2, NAP1L4, IPO9, EIF5A, DLST, LRRC59, PLCD1, H1-4, NDUFA5, ARPC1B, PIGS, EVPL, CHMP1A, EIF2S3, UBA1, MYH14, PPIA, RPLP0, GLO1, LYPLA1, ATP2A2, CTNND1, PSMB3, ANXA5, G3BP2, EIF3B, DDOST, UMPS, CPSF6, SLC2A1, OXR1, TRIOBP, HSPA9, TUBB4B, SACK1A, EIF4G1, PSMD6, XDH, DCTN1, BSG, CAPN2, STRAP, SCGB1D1, MUC15, RPL12, LAMTOR1, XPO7, GSTO1, GNA13, FBP1, RALY, FDPS, G6PD, SAFB, GORASP2, EIF3D, CDC42, LMNA, SWAP70, ACSL1, RPS27, COMMD3, GSS, MRPS27, DAZAP1, TCAF2, ATP1A1, RPL26, EHD4, CLIP2, RELL1, HDHD2, ATP5PO, NIT2, CALM2, AIP, LARS1, GAN, KRT74, ZNF185, HMOX2, RAB9A, CYBRD1, ALDH9A1, ACLY, RBM8A, PNN, PCMT1, CSTB, ELOC, TFAM, NUDT5, CRB3, ENDOD1, SPTLC1, PSMC4, RCC1, CAPZA2, RPL10, ANXA8L1, CXADR, NSF, BANF1, TMTC3, ANXA2, HSD17B12, VPS26A, PPP6C, LCN1, SFPQ, CLIC1, CCDC12, MRPL43, MRPL12, RPL35A, CRK, KRT10, SERPINB8, ST14, TCERG1, GPX4, PHPT1, RPS16, PSMC6, HOOK1, ASS1, VAT1, TBCB, CS, PPL, LSM8, TOMM70, BAIAP2, PLPBP, RPL32, LEMD2, DCN, DFFA, PCNA, RARS1, UQCRFS1, RDX, RPL23, RPS27A, ATP5F1C, GOSR2, MAOA, GSTZ1, RPS10, RACK1, CPQ, RAB8A, H2AZ2, NQO1, NCKAP1, SLC25A5, MACROH2A1, MATR3, TMEM123, NECTIN4, KRT1, OCIAD1, POLR2E, MVP, RPN2, VTA1, PFKL, MGARP, KERA, MAL2, CBR3, PHB2, CD44, BAG1, SSRP1, MAP4, TKFC, RPRD1B, ACSL3, RPL36, RUVBL2, DDX1, CAPNS2, FLOT1, LMO7, PBDC1, FAM169A, SACM1L, MAP2K2, RPL29, PDHB, NOP56, ACADM, APRT, DDX6, GLUD1, RPA1, CCDC47, S100A11, PSMC1, TMOD3, EXOC3, GAR1, CHCHD2, CYB5B, LRPPRC, TPI1, CHMP2A, HLA-A, KRT6A, SOD2, DSG3, PTBP3, TMX1, SETD7, CIRBP, UBE2N, PSAP, PCYT2, PSMA2, ILF3, CNPY2, ATP6V1B2, CCT7, DLAT, RCN2, VBP1, DCTN2, UBE2D3, RPL13A, PLIN3, RAB5B, KIF21A, TPM1, COX7A2, HSP90AA1, ATP6V1E1, PPIB, CSRP1, SSB, DSG1, GNS, DHRS7B, LGALSL, PUF60, TARDBP, PRPF8, CDC37, RAB5A, TBCA, ZC3H4, NPC2, SMARCB1, HM13, SFN, PDCD10, MANF, ADSS2, VDAC2, RBM3, PPP1CC, B2M, EEA1, GLRX3, CANX, VCL, CSRP2, SRSF11, UBAP2L, CKMT1A, KRT4, HNRNPR, UCHL3, ATL3, PDCD5, EPRS1, NOL3, RPL8, COL12A1, ETFA, NME2, SF3B1, POF1B, DYNLRB1, SNRPA, SART1, TXNRD1, RPL27, CCS, AGL, M6PR, SFXN3, AZGP1, SH2D4A, RPL31, SERBP1, H1-0, RPS20, PRPSAP2, IDH1, KRT13, KPNA3, CCDC22, PKP2, PSMB7, FKBP3, TXNL1, HSPB1, IFI16, HADHB, PRDX5, VPS25, TUBB6, SSR4, PSMF1, HP, SNRPF, TRIR, ACOX3, SSH3, SPTAN1, TF, HNRNPUL1, FIS1, STX7, CALR, RUVBL1, TPRG1L, ANXA1, VAMP2, SLC25A24, EIF3G, ARF5, TARS1, NAPA, ACTR1A, RBM14, HMGB1, SHMT1, ABCB6, PRDX6, HUWE1, KRT18, RRBP1, COMMD6, DSG2, LGALS9C, DYNC1H1, GNPDA1, INTS3, PPM1B, TOMM22, LMAN2, MAPK13, ARF4, TPP1, S100A10, COX6B1, ACTR3, AK2, EXOSC5, NDRG1, UQCRB, PAXX, UPK1B, CSTF2, RAB2A, PDIA3, HNRNPA1, AP1S1, AKR1A1, IL18, CSNK1A1, CAPN5, LRRFIP1, DDX39B, IPO5, ATP5PB, SCGB2A1, ATP6V1H, DEK, ADRM1, VAMP3, JPT1, MRE11, HDGF, TP53I3, OLA1, KRT14, ADAR, PRKCSH, GDI1, UQCRC1, CD55, PGK1, RPS4X, RPLP2, PPP1R7, BRK1, CST3, RBBP4, CC2D1A, AGA, RPL28, CAPRIN1, ATAD3A, GJA1, OXCT1, SRRM1, TUBB, KRT19, SMC3, TACSTD2, DKC1, LUC7L2, MYO6, ACAA1, TUFM, ACAT1, DNM1L, RPS9, BZW1, PPIE, RAB11FIP1, EIF1AX, FAH, EML2, TAGLN2, UFL1, YWHAQ, TIAL1, EEF1D, CPNE3, ANP32E, PGAM1, ETF1, DDX17, MYL12A, MIF, NDUFV2, DCUN1D1, ETFB, EXOC1, ADIRF, DHRS1, TXNDC17, ALAD, DRG1, XPNPEP1, UGP2, PLEC, RPS18, RNPEP, HSPA5, SERPINC1, ARPC5L, ITGB1, EXOC4, SUN1, EIF3H, TRA2B, PRPF40A, MAP2K4, SF1, FXYD3, SNCG, COLEC12, TSTD1, CYCS, LANCL1, HNRNPDL, PROM2, HOMER2, RPS19, HMGN1, PFDN4, ERH, CD109, ATP2B4, RPS3, ARL8B, ITGA2, DDB1, PDXK, ARPC2, CSNK2A2, MVK, ERGIC1, COPB2, FTH1, STAT1, NFKB2, SOD3, IMMT, DSP, RPS15, MAT2A, LRP1, MTDH, DDX39A, ACP1, KIF5B, ENO1, NACA, TCEA1, MTAP, CHTOP, PPIL1, YBX3, PAX6, ARHGDIA, SUMF2, PSMD5, OSTC, OGDH, TUBA1C, STIM1, CLINT1, SCIN, KLC1, TUBG1, SF3B3, AARS1, HMGN2, TTR, IMPDH2, SNF8, ATP5F1A, HSPA1B, SF3B4, EIF6, ACTC1, H4C3, AIMP2, RPS6, GTF2F1, BZW2, CRNKL1, PPP2R5E, ATAD1, GNAI2, NPEPPS, ASAH1, FLNA, EIF4H, RPA3, VASP, DSC2, MARCKS, KPNA4, WARS1, THUMPD1, APOA1, FUBP3, CAND1

Column: 41598_2019_39182_MOESM3_ESM.xlsx-Cone_vs_Normal_Epl-Unnamed_2
Caption: Supplemental Data File S1 and data of mean fold changes in Supplemental Data File **S2A**  Supplemental data file S2
Genes (373): ITGA3, PARP1, UBE2L3, ATAD1, U2AF2, SEC22B, PRDX6, EEF1B2, APEX1, RETREG3, AP3D1, NUBP2, SERPINC1, DUSP23, COMT, VTI1B, ASS1, NNT, NIT2, PTBP3, MBD2, CAPZB, NEDD8, HMGN4, IL18, HDGF, CORO1C, SPAG1, DKC1, FLNB, UBE2N, EIF3H, LDHA, PGK1, TOMM22, ADIRF, CLIP2, NDUFA2, PLS3, PHB1, NPEPL1, H1-10, LAMTOR1, MANF, HADH, HOMER3, TMPRSS4, REEP5, SEC11A, HMGB1, SPCS2, PMM2, G3BP2, CCDC47, GCSH, KIF13A, COL6A3, DDX39B, LMNA, RAB12, ATP5ME, DLD, ADRM1, GOSR2, TCEA1, LMAN1, SACK1B, APP, SLK, HNRNPF, MAP2K2, RAB25, OTUB1, RPRD1B, HEBP2, DCUN1D1, MMS19, TFRC, PARK7, CHMP4B, ABCB6, SRRM1, KLC1, ENSA, ARHGEF7, NUP205, HMOX2, JUP, DLG1, ACAA1, LUM, MDH2, RPL15, RPL22, YBX3, PSAP, TPD52L2, PDCD5, PURB, SETD7, ALDH3A1, DSG3, SCEL, PSMD11, APMAP, POF1B, TAOK1, REEP6, AIMP1, RBM3, RPL31, SQOR, LAMP2, DCTN1, NUDT5, DFFA, BZW1, KIF21A, VPS4A, XPO7, TKFC, RPL35A, CCAR2, API5, ARL3, KYAT3, PRDX1, TKT, PGAM1, DDT, ARF3, GSR, RPS15, RAB11B, EIF3J, GALE, GPX1, PPIA, CASP3, PRDX5, TIMM13, FAH, NUCB2, PEBP1, VIM, CTSB, TJP1, NDUFA6, COX5B, FLOT2, DNM1L, CAPNS1, SOD1, NDUFS3, CPQ, NDUFB5, CYCS, LOX, VAPB, ANXA2, CRADD, BTF3, KRT14, SOD2, DAPL1, RAB8B, GSTP1, SERPINF1, RAB5C, GJA1, EPRS1, PRDX4, COX7A2, PDIA4, HACL2, NME2, PTER, RUVBL2, PA2G4, PFDN4, CNN2, ERP29, CAVIN1, KRT12, TPM4, DPP3, KRT1, PSMF1, USP9X, G3BP1, VWA5A, IPO9, AP2M1, ECH1, AK2, YWHAB, FAM3C, ADH7, LSM4, PRSS1, NOL3, CYC1, RPL8, CORO1B, LYZ, ABCB11, GYG1, KERA, PSMB6, GLOD4, CAPG, LYPLA1, SSBP1, BCL2L13, TPP1, MPI, ERH, LSM6, CBR1, GPS1, CDC37, GANAB, NCKAP1, MT-CYB, FABP4, SF3B1, CRTAC1, UPF1, ETFA, SF3A1, ITGA6, SAR1A, NONO, SF3A3, PGRMC1, PEA15, AHCY, TMEM109, RBBP9, PDXK, HUWE1, RPLP0, LMAN2, SNTB2, S100A6, PDCD10, SEC61A1, MSI2, CIRBP, MOB1A, COX6B1, COPG1, CLU, CASP7, CLINT1, GNS, ESRP1, SCAMP3, S100A4, HSPB1, HDGFL3, FKBP3, SEPTIN9, SEL1L, BRK1, PBDC1, RAB6B, BSG, ARPC5, SYNJ2BP, RBM14, PIGS, DECR1, SND1, FLOT1, XRCC5, DNAJB11, DEK, GRHPR, DGKA, PKP1, FUS, SF3B2, CHP1, UBQLN2, TGM2, PPIL3, EXOC1, STIM1, HDHD2, EIF5A, FBP1, EMC2, NPC2, PCBP1, NT5C, LEMD2, RTN4, PSMB4, UQCRH, PRPF8, CAP1, DCXR, BZW2, OSTC, NPEPPS, FABP5, NUCKS1, ARPC4, VAPA, GLRX3, OSTF1, DHRS3, TUBB2A, TRAPPC14, MACROH2A2, EIF3G, SH3BP1, EXOC7, CLIC1, TSTD1, RALA, C3, PDCD4, EIF3A, SERPINA3, LAP3, DNAJC7, PCBP2, IPO5, RAB1A, SSRP1, KRT13, AGR2, STX7, PLPBP, RETSAT, APOD, LCN1, ACTN4, TOM1L2, SELENOS, PFDN5, SNX3, PHB2, SNX1, SYTL1, AIFM1, EMD, PPIL1, CHID1, KPNA3, PLIN3, VPS29, CNDP2, UCHL3, RAB5B, H1-0, SUMO4, ETHE1, ACTR2, KRT74, EEF1A1, RPS27A, TF, TES, TICAM2, TWF1, LACRT, PSME1, RPS19, HMGA1, EIF4E

Column: 41598_2019_39182_MOESM3_ESM.xlsx-NonCon_vs_Normal_Epi-Unnamed_2
Caption: Supplemental Data File S1 and data of mean fold changes in Supplemental Data File **S2A**  Supplemental data file S2
Genes (280): NOP56, RPL31, TAOK1, PRKRA, EPHX2, MANF, PIGS, PRDX5, NEDD8, RPS27A, ADH7, BCL2L13, SEPTIN9, CHMP1A, RPS13, NONO, CLIC1, RAB5C, TPI1, SF3B2, TPP1, CAPG, ESRP1, PDIA4, PPA1, CUL4B, DHRS7B, FAM3C, TSTD1, TKFC, ADIRF, GPI, RNH1, CHID1, AZGP1, TXN, TMPRSS4, PDCD5, ENSA, RDH11, PPIA, FA2H, ERH, TOMM22, ALDH1A1, REEP5, CCAR2, OCIAD1, CASP7, ATP5ME, LYPLA2, PTGDS, APP, HEBP2, CCAR1, KHDRBS1, CAVIN1, RBM14, PDLIM1, MAP2K2, MDH1, CUTA, NUP205, SETD7, PLXDC2, TES, SNX3, VTI1B, FLNB, ANXA1, CORO1C, ETFDH, LOX, TMEM109, FABP5, PHB2, RPL29, FDPS, RALA, SYTL1, LMAN2, HSPB1, HDGF, ETFB, DAPL1, NOLC1, PGK1, DECR1, SF3A1, API5, KLC1, UBE2N, PDLIM5, GAA, PREP, CIRBP, PGAM1, TMBIM1, PSAP, SUMO4, SERPINC1, NDEL1, LCN1, AARS1, NDUFB11, VPS26B, PACSIN2, DHX15, TPM4, DSG3, GNS, APRT, TCEA1, AP1G1, PTBP3, TUBA1C, RPN1, YBX3, VAPB, RBM39, SRI, C3, NDUFA2, SEC61A1, DEK, GCN1, CYBRD1, LDHB, VAMP3, TUBB2A, ZNF185, PBDC1, PFDN2, SERPINF1, KERA, KRT24, RTRAF, DIAPH1, RPL35, RANBP2, HMGB1, STK26, SUN1, ALDH3A1, PDXK, ARF3, BTF3, SFXN3, ATAD1, TF, REEP6, RAB5A, OTUB1, RBBP9, ABCB11, SH3BP1, PSME1, PAK2, EEF1A1, ALB, PLPBP, CAPNS2, NT5C, BZW1, H1-0, CRTAC1, TKT, SLK, AKR1A1, FBP1, CYC1, PGD, FKBP1A, ATP5F1D, PRDX6, ITGA6, RPS5, RUVBL2, APOD, UBR4, MDH2, RPS27, CSTB, FLOT1, NDUFS6, SOD2, STX7, PSMB4, PLIN3, AP3D1, LACRT, PURB, HMGN4, TAF15, ANP32A, LYZ, CRADD, DCTN1, EVPL, CLU, PDCD10, GSTP1, PLS3, CPPED1, NDUFA9, ESD, ECH1, COX5B, DPP3, MTX2, KRT12, TCERG1, CORO1B, UBE2L3, TGM2, RAB6B, PKP1, PARK7, RPL28, CFL1, PDCD4, FUCA1, PSMC6, ETFA, KYAT3, TRIM56, ACTN4, SNX1, EIF5A, NDUFA6, RPS15, PEBP1, SERPINA3, BAG3, SPR, UQCRH, CYCS, PGLS, CBR1, PMVK, PHB1, PFDN5, SEC22B, VIM, ARL3, VPS37C, HNRNPF, AGR2, PRPF40A, DCN, GLRX, RPRD1B, TICAM2, DFFA, UBQLN2, TAGLN2, DEFA3, ELOC, CDV3, HEBP1, VBP1, PFN1, PFDN4, DUSP23, SRSF5, LUM, DNAJB11, TMEM123, RPL15, GLOD4, APOA1, PMM2, POF1B, LDHA, PEA15, DDX23, HDHD2, COMT, RAB8B, SF3B1

Column: 41598_2019_39182_MOESM3_ESM.xlsx-Cone_vs_Normal_Stromal-Unnamed_2
Caption: Supplemental Data File S1 and data of mean fold changes in Supplemental Data File **S2A**  Supplemental data file S2
Genes (127): C1S, OLA1, PMVK, LMNB2, BANF1, CBR3, AGR2, ARL6IP5, PGAM1, C1QC, FKBP9, SCRN1, KRT2, PTBP1, HSPB1, DDX17, NME2, YWHAZ, TRIM29, PABPC1, RACK1, ANXA4, ANXA5, FBP1, ARL8B, DSG1, VDAC2, CSRP1, PRDX5, KRT1, LBP, CDV3, COL1A2, CD5L, ARCN1, ALDOC, RAB2A, TSN, FBLN5, ASPH, AHSG, P4HB, KRT14, ENO2, PRELP, HNRNPU, EIF4A2, CALD1, XPNPEP1, ADH1B, FABP5, CFD, RCN3, THBS4, PTGDS, APOA2, TLN1, GSS, LCN1, DSC3, C2, AIMP1, RPL11, KHSRP, TSTD1, MIF, TPM3, IL1RN, MMP9, EEF1A1, RPS7, SRSF2, CNN3, ADIRF, HTRA1, COL6A1, CCT6A, DSC2, PTGS2, H2BC21, KRT10, ARF4, SCIN, ADH7, RAC1, OTUB1, FLNA, COMT, GSTP1, C1QBP, IL18, PSME1, RHOA, C9, SOD1, CAPG, SERPINA5, ITGA6, COL1A1, ERICH5, BZW1, BCAP31, COL6A2, SEPTIN11, FMOD, TWF2, GSTM3, AMBP, KRT3, RPS21, TF, CNBP, PDIA6, HMGB1, CALR, TIMP2, SNX2, C4A, TPD52L2, BGN, AEBP1, APOE, COL6A3, PDIA4, PURA, PEPD, USP5

Column: 41598_2019_39182_MOESM3_ESM.xlsx-NonCon_vs_Normal_Stroma-Unnamed_2
Caption: Supplemental Data File S1 and data of mean fold changes in Supplemental Data File **S2A**  Supplemental data file S2
Genes (185): ALDOC, MOB1A, CDV3, TPM3, OTUB1, MMP9, RUVBL1, TUBB2A, UQCRC1, HMGB1, LGALSL, JCHAIN, SNX2, SHMT1, STEAP4, DNAJC8, CD5L, BZW1, PGD, BKGD, CFHR2, RPS21, KRT3, PHGDH, ACP1, NQO1, TPM4, OLFML1, UBE2D2, ARPC5, GOT2, CCT6A, THUMPD1, IL18, FGA, NAMPT, CFL1, DSP, SFN, TPD52L2, WARS1, ARPC3, ADSS2, ENO2, DBI, CNBP, CCT5, FLNA, GSTZ1, RPL22, AIMP1, C2, PABPC1, ANXA4, BLVRB, HSPB1, TMED10, PAFAH1B2, SOD1, DSC2, FUBP1, EZR, SERPINB5, LYPLA2, CTSZ, COMT, ARCN1, PKM, HDHD2, BGN, IGFBP6, TUBB4B, EIF2A, GOT1, ERLIN2, PGRMC1, KRT2, PRELP, PDIA6, ALDH1A1, C1S, AIP, HNRNPD, LBP, RPS12, PGAM1, SERPINF2, HNRNPU, ADH7, BANF1, TSTD1, SCIN, PSMA4, TRIM29, CAPNS1, IL1RN, MRC2, KHSRP, YWHAB, EIF4B, CNPY2, CALR, TXNDC5, FKBP9, VDAC1, RUVBL2, ENPP1, TXN, CLEC11A, CKB, RPS7, APOE, SRSF2, PTGS2, FBP1, TUBA4A, TAGLN2, KRT1, PTGR1, SERPINB6, LAMB3, FMOD, EIF5A, PTGDS, MSN, RHOA, ATP6V1E1, SNTB2, IDH3A, LTF, TTR, PYCARD, ERICH5, ABI3BP, RAP1B, LRRC47, HADH, DDT, AGR2, FABP5, CNN3, RAB10, RPLP0, CDH1, SEPTIN11, KRT10, TIMP2, VCP, TUBA1C, H2AJ, CSRP1, GSTM3, HBB, TMEM43, RANBP1, DSG1, C1QBP, SERPINA5, AMBP, TUBB6, PLPBP, YWHAZ, AKR1C1, SH3BGRL3, ANXA5, C4A, CUTA, HTRA1, H2BC21, EFEMP1, SERPINA4, ADH1B, TACSTD2, C9, KPNB1, SPON1, NIBAN1, AKR1C2, TARS1, TP53I3, LCN1, PSAT1, KCTD12, APCS, CAPG
